Paper: PMC6606946
Source: Rummagene, which extracts columns of genes from supplementary tables. Genes are given as human symbols even where the study used another organism, and not in the table's order.

Column: fphar-10-00698.nxml--Gene
Caption: bromide (Biotium, Fremont, CA, USA) and visualized with ultraviolet light. Primers are listed in **Table 1**  Forward and reverse primer sequences used for RT-PCR amplificationTrkBReverse:5’- CGTGGTACTCCGTGTGATTG-3’GAPDHReverse: 5’-GACTGTGGTCATGAGTCCC-3’STAT3p21TUBB3NestinBDNF
Genes (5): STAT3, GAPDH, TCEAL1, BDNF, TUBB3
